Gene lists read by software from the paper's tables and supplementary files (Rummagene). Names were converted to human gene symbols, whatever the organism studied; row order is not kept.

Genes (315): GSE1, MLIP, CACNA1E, OPRD1, ANKRD30B, ANKRD44, ST6GALNAC3, AR, TENM2, TMEM163, RGS4, ZDHHC2, OR2L3, ZMAT4, KCNJ16, CACHD1, ADAM23, EBF3, SORCS2, LAMA4, CDK14, LUZP2, VASH2, PAPPA, SEMA3A, CREG2, CDH8, RHOBTB1, CNGB1, GPR149, PLD1, ARHGAP24, KLKB1, RYR3, HSPB8, FBXO32, ABCC4, STXBP6, PPP1R14C, ADGRL2, PLCL1, KCNH7, TOX2, BNC2, NRG3, SEZ6L, VSTM2A, PHKA1, DUSP23, SIPA1L2, NMU, ISOC1, HTRA1, MBOAT2, ATP2B4, L3MBTL4, ANKRD55, PREX2, BCL11A, ANKRD7, VWA5A, DPP10, TBL1X, PLK2, SV2C, SYT4, SLCO5A1, SEMA6D, LRRC9, TMEM132D, ZPLD1, CRYL1, ASAP2, GPR139, DMBX1, VWDE, ASXL3, ADCY2, IL21R, KCNK3, CLGN, ROBO1, TPD52L1, PARD3B, TRIM36, CCDC85A, DPYSL3, SLIT2, ELN, GRIN3A, C2orf80, NHSL1, SVEP1, ADCY3, FSTL5, OPCML, SLC6A7, DCDC2, MPDZ, CWH43, SWAP70, CPT1A, FADS3, SYNPO2, CHRM3, BICD1, MAP4K4, SOX4, LRRTM4, STEAP3, WIPF3, UGT8, C8orf34, CD63, GRIN2C, TOX, ZBTB7C, FOXP2, CRYM, DPYS, ST8SIA6, NIPAL3, PDZD2, LRRC1, SLC35F1, RBMS3, ERICH3, EPHA7, TMTC1, GFRA1, BEND7, GRM5, C4orf50, CHST15, ASS1, KCNN2, POU3F2, BCAS4, MGST2, ADGRA1, CHRNA7, GCNT1, ARHGAP18, KHDRBS2, SH3BP4, SH3BGRL, PDE8A, SLC44A5, SPP1, GRM7, NCKAP5, ZFHX4, RGS8, DENND3, LAMA2, BCO1, TMEM91, GRB14, QPRT, ZNF697, SEMA3D, VSTM5, SKAP2, DISC1, TMEM132C, TMEM182, SCD, KLF7, RIT2, RAPGEF5, SULF1, OTOF, PRICKLE2, CNTN5, GYG2, ARNT2, PPFIBP1, KCNJ6, TNFAIP2, NKAIN1, CHST8, SLC30A10, SERTM1, ALPK3, SH3PXD2A, CDH12, TSPAN2, POU6F2, CDK18, SSTR1, WFDC1, AKNA, OR2M4, RGS9, CSMD3, ALCAM, GLIS3, GIPR, HSPB1, NETO2, TRPM2, COL27A1, NKAIN3, ADAMTSL1, LRRTM2, SAMD5, RIMS3, PRELID2, NRCAM, PLXDC2, NAV3, GLIS1, HRH2, ACTN2, TRPC7, ZNF730, CSGALNACT1, LGALS1, FRAS1, CLDN16, PMEPA1, CRACR2A, CACNA2D1, FBXL7, NRP1, TMEM176B, KCTD16, CABP7, CTNNA2, LRRC7, ARHGAP22, SPSB4, ROBO2, ST6GAL1, HMGN5, ZNF738, GPX3, LIMK2, STAC, ADCY7, ARPP21, SLC9A2, ELFN1, SLC16A2, CXXC4, ST6GALNAC5, NINL, MPP7, GLRA3, ARHGAP28, IRX2, TMEM132B, FGFR1, CHL1, LPCAT2, LINGO2, SH3KBP1, ABTB2, CCDC14, RAB27B, QPCT, S100A10, STC1, IFNLR1, HTR1E, ZFHX3, SLC24A4, SDR16C5, GABRB1, CNTN3, TMEM47, CLMN, NCAPG, PCDH17, SASH1, CDC14A, TMEM200C, ARHGEF6, KCNH5, GRIK4, ELAVL2, CHSY3, SLIT3, PLD5, PCSK5, MBP, CELF4, SYNPO, IL36R, COL21A1, NUDT14, CCDC158, SMCO4, SCN3B, ANO3, KLHL29, MAOB, PLOD2, HNF4G, TTN, SH3RF3, ISG15, FABP3, MN1, SLIT1, MMD2, RSPO4, PCDH11X, SCN7A, CD226, F8, ACSS3, NETO1, GLYATL2, STK33
Column: 12311_2025_1809_MOESM5_ESM.xlsx-supp_table_3-HCNG_Symbol; 12311_2025_1809_MOESM5_ESM.xlsx-supp_table_3-Ensembl_GENEID

Genes (42): SH3BGRL, SCN7A, OPRD1, ARHGEF6, GRIK4, TMEM200C, ANKRD30B, PDGFC, SLIT3, SCN9A, FGFR1, CDH12, NAV3, LUZP2, DENND3, TSPAN2, SLCO5A1, HRH2, CACNA2D1, CNTN3, RAPGEF5, PCDH11X, GSE1, NETO2, SV2C, ARHGAP24, TMEM163, TRPM2, ARHGAP22, SHISA9, CHRNA7, MBP, GRM5, LRRC9, OR2M4, NRCAM, PARD3B, ROBO2, SLIT2, PLD1, HTR1E, L3MBTL4
Column: 12311_2025_1809_MOESM5_ESM.xlsx-supp_table_4-HCNG_Symbol; 12311_2025_1809_MOESM5_ESM.xlsx-supp_table_4-Ensembl_GENEID

Paper: PMC11870911
